Paper: PMC11247902
Source: Rummagene, which extracts columns of genes from supplementary tables. Genes are given as human symbols even where the study used another organism, and not in the table's order.

Column: 10020_2024_Article_861.nxml--Primer
Genes (11): RIPK1 GAPDH RIPK3 MLKL ACSL4 TFRC SLC7A11 PTGS2 TP53 GPX4 FTH1
